Paper: PMC8223001 (part 4 of 6)
Source: Rummagene, which extracts columns of genes from supplementary tables. Genes are given as human symbols even where the study used another organism, and not in the table's order.

Column: Table_1.XLSX-DEGs_in_11_MacaqueBrain_regions-Unnamed_26
Genes (1848): A2M, A4GALT, ABCA8, ABCB9, ABCC3, ABCG4, ABHD17C, ABHD3, ABI3BP, ABLIM2, ABTB1, ABTB3, ACACB, ACAD9, ACAN, ACAT2, ACHE, ACKR3, ACLY, ACSBG1, ACSS1, ACSS2, ACTN2, ACVR1, ACVR1C, ADA, ADAM11, ADAMTS1, ADAMTS14, ADAMTS15, ADAMTS4, ADAMTS8, ADAMTS9, ADAMTSL2, ADAMTSL5, ADCY1, ADCY2, ADD2, ADGRD1, ADGRE5, ADGRG2, ADGRG7, ADHFE1, ADK, ADNP, ADORA2B, ADORA3, AFAP1L2, AGBL4, AGBL5, AGFG1, AGGF1, AGRN, AGT, AGTPBP1, AGTRAP, AHCYL1, AHNAK2, AIFM3, AK5, AKAP14, AKR1C8, ALCAM, ALDH18A1, ALDH1A1, ALDH1L1, ALDH3B1, ALDH4A1, ALDOC, ALPL, AMER1, AMMECR1L, ANGPTL6, ANK1, ANKH, ANKRD29, ANKRD33B, ANKRD34C, ANKS1B, ANO3, ANTXRL, ANXA11, ANXA4, ANXA5, ANXA6, AOAH, AOPEP, APBB1IP, APLNR, APLP2, APOD, APOE, AR, ARAP2, ARC, ARF3, ARF6, ARHGAP10, ARHGAP22, ARHGAP28, ARHGAP33, ARHGAP44, ARHGEF16, ARHGEF17, ARHGEF4, ARID5B, ARK2C, ARL15, ARL3, ARL9, ARMCX2, ARRDC3, ART3, ARX, ASAP3, ASF1B, ASGR2, ASIC4, ASPA, ASPHD1, ASXL1, ATG13, ATG4D, ATG7, ATP11C, ATP2B2, ATP2C2, AVIL, AZIN2, B3GAT1, B3GNT5, B4GALT5, BACE2, BACH2, BAG3, BAIAP2, BAIAP2L2, BARD1, BARX2, BBOX1, BBS9, BCAN, BCAR1, BCAS1, BCL11A, BCL2, BCL2L2, BCL6, BCL7A, BCLAF3, BEAN1, BEND3, BEND4, BHLHE22, BHLHE40, BHLHE41, BMP4, BMP7, BMPER, BRINP2, BTBD3, BTG3, BUB1, BUB1B, BUD13, C11orf87, C12orf56, C12orf75, C16orf89, C1QC, C1QTNF1, C1QTNF2, C1R, C1orf115, C1orf74, C22orf23, C22orf31, C2CD2L, C2orf68, C3, C3orf80, C9orf153, CA10, CA11, CA12, CA2, CA7, CA8, CABLES1, CABLES2, CACNA1G, CACNA2D3, CACNB2, CADPS2, CALB2, CALHM2, CAMK2A, CAMK2B, CAMK2N1, CAMKK2, CAMKMT, CAMSAP3, CAMTA1, CAP2, CAPRIN1, CAPS2, CARD16, CARNS1, CARTPT, CASQ2, CAVIN1, CAVIN3, CBLB, CBLL1, CBLN4, CBX6, CBY1, CCDC112, CCDC120, CCDC158, CCDC3, CCDC71L, CCDC80, CCDC81, CCDC83, CCDC88A, CCDC97, CCKBR, CCM2L, CCN2, CCNE1, CCNG2, CCNJL, CCNY, CCR10, CCSER1, CD101, CD22, CD24, CD300E, CD36, CD6, CD9, CDC25B, CDC42, CDC42BPB, CDC42EP1, CDCA8, CDCP1, CDH11, CDH13, CDH18, CDH2, CDH20, CDH22, CDH3, CDH6, CDH7, CDH8, CDHR3, CDIN1, CDK14, CDK18, CDK19, CDK20, CDKN1A, CDKN2C, CEBPA, CEBPG, CEMIP, CENPF, CENPV, CEP83, CERK, CFAP221, CFAP46, CFAP47, CFAP58, CFL2, CGGBP1, CHAMP1, CHL1, CHN1, CHP1, CHRAC1, CHRM2, CHRM3, CHRM4, CHRNA2, CHRNA3, CHRNA4, CHST15, CHST9, CKAP2L, CKAP5, CLCA1, CLDN1, CLDN10, CLDN11, CLEC14A, CLEC2L, CLEC4D, CLGN, CLIC4, CLIC5, CLIC6, CLMP, CLU, CMKLR1, CMTM5, CMTM7, CMYA5, CNDP1, CNNM1, CNOT2, CNOT4, CNOT6, CNP, CNTN6, CNTNAP1, COBL, COL14A1, COL16A1, COL26A1, COL2A1, COL4A1, COL5A2, COL5A3, COPZ2, CORIN, CORO1C, COTL1, CPLX1, CPLX2, CPM, CPNE2, CPNE4, CPNE5, CPNE6, CPNE7, CPNE9, CPSF7, CPXM1, CRACDL, CRB2, CREB3L4, CREBL2, CRH, CRHBP, CRISPLD2, CRMP1, CRYAB, CRYZ, CSF1, CSF1R, CSK, CSNK1E, CSPG5, CSRNP1, CSRP1, CSRP2, CST3, CTDSP1, CTIF, CTNNA3, CTNNB1, CTNND2, CTSA, CTSF, CTTNBP2NL, CTXN3, CTXND1, CXCL14, CXCR4, CXXC4, CXXC5, CYB561, CYP27A1, CYP27C1, CYP46A1, CYSLTR1, CYSTM1, CYTH4, CYTIP, CYTL1, DAAM1, DAAM2, DAB1, DACH2, DACT1, DBI, DBN1, DBP, DCAF4L2, DCBLD1, DCBLD2, DCDC2C, DCLK3, DCX, DDHD2, DDIT3, DDN, DEAF1, DEGS2, DEPDC1B, DEPTOR, DERL1, DES, DESI2, DGKB, DGKD, DGKG, DGKZ, DHRS3, DHX57, DIAPH1, DIO2, DIO3, DIP2C, DIPK1C, DIRAS2, DLEU7, DLGAP5, DLX1, DLX2, DMGDH, DNASE2, DNM1, DOCK5, DOK4, DORIP1, DPP10, DPYS, DPYSL2, DPYSL3, DPYSL5, DRAXIN, DRD1, DRD2, DSC1, DUSP3, DUSP7, DYSF, EBF3, ECE1, EDN3, EDNRB, EEIG1, EEPD1, EFEMP1, EFHD2, EFL1, EFNA5, EFNB2, EFNB3, EGFL6, EGFR, EGLN3, EGR1, EGR2, EGR3, EGR4, EHBP1, EHD1, EHD3, EHD4, EIF2B1, EIF4A1, EIF4E1B, EIF4E3, EIF5A2, ELAPOR2, ELAVL3, ELFN1, ELL2, ELMO1, ELOA, ELOVL3, ELOVL6, EMCN, EMILIN2, EML2, EMX1, ENDOD1, ENPEP, ENPP2, ENPP4, ENPP5, ENPP6, ENTPD3, EPAS1, EPB41, EPB41L3, EPB41L4B, EPC1, EPDR1, EPHA3, EPHA4, EPHB1, EPHB2, EPHX4, ERF, ERMN, ESRRG, ESYT2, ETNK2, ETNPPL, ETV1, EVA1A, EXO1, EXOC4, EXPH5, EXT1, EXT2, EYA4, EZH2, FA2H, FAAP100, FADS3, FAIM2, FAM107A, FAM107B, FAM110B, FAM110C, FAM117B, FAM162A, FAM163B, FAM3A, FAM43A, FAM78A, FAM78B, FAM9C, FANCF, FARP1, FAT3, FAT4, FAXDC2, FBLIM1, FBLN7, FBP1, FBXL16, FBXL17, FBXO30, FBXO31, FBXO32, FBXW9, FCHSD1, FCHSD2, FCRL3, FDXACB1, FER1L6, FEZF2, FFAR1, FFAR4, FGD1, FGF1, FGF12, FGF14, FGF18, FGFR1, FGFR2, FHDC1, FHIP1B, FHOD3, FIBCD1, FILIP1, FKBP7, FLT3, FMNL1, FNDC9, FNIP2, FOLR2, FOS, FOXG1, FOXO4, FOXP1, FOXP4, FREM2, FREY1, FRMD3, FRMD4B, FRMPD1, FRZB, FST, FSTL4, FXR1, FZD7, FZD8, FZR1, GABPB1, GABRA1, GABRA3, GABRA4, GABRA5, GABRD, GABRG1, GAD1, GAD2, GADD45A, GAL3ST1, GALNT14, GALNT16, GALNT6, GALNT9, GALNTL6, GALR1, GAREM1, GARNL3, GAS2L3, GCAT, GCGR, GCH1, GCNT2, GCNT4, GDF10, GDF5, GEMIN5, GFAP, GGCT, GGN, GHDC, GID8, GJB1, GJC2, GJD2, GLB1L2, GLOD4, GLRA2, GLT1D1, GLUL, GMIP, GNA15, GNB1, GNE, GNG2, GNG7, GNPAT, GOLM1, GPBP1L1, GPC1, GPC2, GPD1, GPR12, GPR139, GPR143, GPR146, GPR153, GPR156, GPR158, GPR161, GPR173, GPR176, GPR27, GPR34, GPR37L1, GPR61, GPR68, GPR85, GPRIN1, GPS1, GPSM1, GRB14, GRHL2, GRIA1, GRIA4, GRID2, GRIK1, GRIK4, GRIK5, GRIN2A, GRIN2D, GRIN3A, GRIP1, GRN, GSDME, GSE1, GSG1L, GSKIP, GSN, GSPT1, GSX2, GTPBP1, GTSE1, GUCY1B1, HAPLN1, HAPLN2, HAS1, HBB, HBEGF, HCK, HCN4, HCRTR1, HDAC2, HES1, HES7, HEXB, HEXIM1, HEY1, HHAT, HHATL, HIBCH, HLF, HMGCR, HMOX1, HNRNPA0, HNRNPH3, HNRNPM, HOMER2, HOPX, HPCAL1, HPCAL4, HPDL, HPSE2, HR, HRH2, HRH3, HRK, HS3ST1, HS6ST2, HSD11B1, HSDL1, HSF2BP, HSPA2, HSPB3, HSPB6, HSPB8, HTR6, HTRA1, HYLS1, IBSP, ICAM5, ICMT, ID4, IDH1, IFFO1, IFFO2, IFI35, IFIT1, IFIT5, IFITM10, IGF1, IGFBP4, IGFBP7, IGFL4, IGIP, IGSF1, IGSF11, IGSF3, IGSF9, IL13RA1, IL13RA2, IL1RAP, IL37, IL4R, ILF3, IMPDH2, INHBA, INKA2, INPP4A, INPP5A, INPP5J, INSYN2A, INTS13, INTS9, IPCEF1, IPO13, IPO5, IQSEC1, IQSEC2, ISLR2, ISOC2, ITGA9, ITGB4, ITGB5, ITIH2, ITM2C, ITPKA, ITPRIPL1, IVNS1ABP, JADE1, JADE2, JAK1, JAM2, JCAD, JDP2, JMJD6, JPT1, JUNB, JUP, KANK2, KANSL2, KBTBD6, KCNAB1, KCNAB2, KCNC2, KCND1, KCND2, KCNE4, KCNG1, KCNG3, KCNH5, KCNIP2, KCNIP3, KCNJ10, KCNJ3, KCNJ5, KCNJ9, KCNK1, KCNK10, KCNK2, KCNMB1, KCNMB2, KCNN1, KCNN4, KCNQ4, KCNS1, KCNS2, KCNS3, KCTD10, KCTD12, KCTD16, KCTD17, KCTD7, KCTD8, KDM1A, KDM4B, KDM5B, KDM6B, KIAA0408, KIAA0586, KIAA1210, KIDINS220, KIF11, KIF15, KIF17, KIF21B, KIF2A, KIF3B, KIRREL3, KLF15, KLF16, KLF7, KLF9, KLHDC3, KLHDC8A, KLHL1, KLHL13, KLHL7, KLHL9, KLK6, KMT5C, KRT1, KRT5, KRT77, L1CAM, L3MBTL3, LAMB2, LAMP5, LANCL2, LBR, LCMT2, LCP2, LDLRAD4, LDLRAP1, LEMD1, LGALSL, LGI1, LGI2, LGI3, LGI4, LHPP, LHX5, LHX6, LIMK1, LIMS2, LIPA, LIPJ, LITAF, LMNB1, LONRF1, LOXL1, LOXL2, LPAR2, LPIN2, LPL, LRATD1, LRFN4, LRP11, LRP12, LRP4, LRRC32, LRRC4C, LRRC53, LRRC61, LRRC8C, LRRD1, LRRK1, LRRK2, LSAMP, LTBP1, LTBP4, LTC4S, LTK, LUZP2, LY86, LYN, LYPD1, LZTS1, MACROD2, MACROH2A2, MAEL, MAF, MAFB, MAG, MAGED1, MAGED2, MAGEL2, MAGI1, MAL, MAML3, MAN1C1, MANSC1, MAOA, MAP1B, MAP3K5, MAP4, MAP6, MAP7, MAP7D2, MAPK4, MAPK8, MAPK9, MARCKSL1, MAS1, MASP1, MAST1, MAST3, MATCAP1, MATN2, MB21D2, MBNL1, MBP, MCHR1, MCM3, MCM6, MCMBP, MCOLN3, MCU, MDFI, MDGA1, ME1, MED15, MED17, MED18, MED29, MEF2C, MEIS2, MELK, MEOX1, MEOX2, METAP1, METRN, MEX3A, MFAP2, MFAP3L, MFGE8, MGAT4C, MGAT5B, MGLL, MICAL2, MINAR1, MITF, MKRN2, MLC1, MLLT3, MLXIPL, MMP24, MMP25, MMRN2, MN1, MNDA, MOB3B, MOBP, MOXD1, MPP1, MPP2, MPP7, MPPED1, MPPED2, MRAP2, MROH2A, MRPS30, MT2A, MT3, MTFP1, MTFR1, MTSS1, MTTP, MTUS1, MVB12A, MVP, MX1, MYB, MYBPC1, MYC, MYCL, MYCN, MYD88, MYH3, MYH4, MYH8, MYLIP, MYO16, MYO3B, MYRF, MYRIP, N4BP2L1, NACC2, NALCN, NCALD, NCAM1, NCAN, NCAPG2, NCAPH, NCEH1, NCF2, NCOA1, NCOA5, NCOR2, NDRG2, NEBL, NECAB2, NEDD9, NEFH, NEO1, NETO2, NEUROD1, NEUROD6, NEUROG2, NEXN, NFE2L2, NFE2L3, NFXL1, NGFR, NHERF1, NHLH1, NHLH2, NIBAN2, NINJ1, NIPAL3, NKAIN1, NKAIN2, NKAIN4, NKIRAS2, NKX3-1, NLGN2, NLK, NLRP1, NMT2, NNAT, NPTX2, NPTXR, NPY1R, NPY5R, NQO1, NR1D1, NR1D2, NR1H4, NR2E1, NR3C1, NR3C2, NR4A1, NR5A1, NRAP, NRAS, NRCAM, NREP, NRGN, NRN1, NRP2, NRSN1, NRXN1, NRXN3, NSG1, NSUN7, NT5DC2, NT5E, NTF3, NTNG1, NTSR1, NUAK2, NUP88, NUP93, NXPH1, OAF, OBI1, OGDH, OGDHL, OLFM1, OLFM3, OLIG2, OMG, OPALIN, OPRD1, OPRK1, OSBP2, OSBPL1A, OSGIN1, OSTF1, OTOF, OVOL2, OXSR1, P2RY1, PACS1, PACSIN2, PADI2, PAK5, PAK6, PALLD, PALS1, PAM, PAMR1, PANX2, PAPLN, PAQR6, PARM1, PARPBP, PASK, PBRM1, PBXIP1, PC, PCBP3, PCDH12, PCDHB12, PCDHGA5, PCDHGA8, PCP4L1, PCSK1, PDE1B, PDE2A, PDE4A, PDE7B, PDE8B, PDGFA, PDGFB, PDGFC, PDGFRL, PDK2, PDK3, PDPN, PDYN, PDZRN3, PEG10, PENK, PER1, PER3, PFKFB4, PFKP, PGCKA1, PGD, PGM5, PGR, PHC2, PHETA1, PHOSPHO1, PHYHD1, PID1, PIK3R3, PIMREG, PIP4K2A, PIP4K2C, PIP5K1B, PIR, PITPNA, PITX3, PJA1, PKHD1, PKIA, PKN1, PKP1, PKP4, PLA2G5, PLAAT3, PLAT, PLCB2, PLCB4, PLCD3, PLCH1, PLD1, PLEKHB1, PLEKHD1, PLEKHG3, PLEKHG7, PLEKHH1, PLEKHM2, PLK4, PLLP, PLP1, PLPP2, PLPP3, PLPP4, PLPPR2, PLPPR3, PLS1, PLS3, PLXDC1, PM20D2, PMP2, PMP22, PNMA2, PNMA5, PNOC, PODNL1, POLR1E, POLR2B, POPDC3, POU3F2, PPARD, PPARGC1B, PPEF1, PPFIBP1, PPIP5K1, PPL, PPM1A, PPM1H, PPP1R14A, PPP1R14B, PPP1R17, PPP1R1B, PPP1R3A, PPP1R3F, PPP2R2C, PPP3CA, PPP3CC, PPT1, PRAG1, PRDM4, PRKCD, PRKCG, PRKCQ, PRKD1, PRKN, PRNP, PROK2, PRPSAP2, PRR18, PRR5L, PRSS12, PSRC1, PTAFR, PTBP2, PTGDR2, PTGDS, PTGER3, PTGR3, PTGS1, PTHLH, PTK2B, PTN, PTPN13, PTPN3, PTPRA, PTPRJ, PTPRM, PTPRO, PTPRR, PTX3, PYCR1, PYGM, QDPR, R3HDM1, RAB10, RAB11FIP5, RAB15, RAB37, RAB3C, RAB3IP, RAB40C, RAB6B, RAC3, RAG1, RAI2, RALGDS, RALGPS2, RAMP1, RAP1GAP, RAPGEF4, RARRES2, RASAL1, RASD2, RASGEF1A, RASGRF1, RASGRF2, RASGRP1, RASGRP2, RASL10B, RASL12, RASSF2, RASSF5, RB1CC1, RBM12, RBMX, RC3H2, RCAN2, RCN1, RELB, REPS2, RFTN1, RFX4, RGR, RGS1, RGS12, RGS14, RGS3, RGS4, RGS5, RGS6, RGS8, RHBDL1, RHBDL3, RHOBTB1, RHOBTB2, RIMKLA, RIMS2, RIMS4, RIOX2, RNASE6, RND2, RND3, RNF112, RNF146, RNF215, ROBO1, ROBO3, ROCK2, ROGDI, RPH3A, RPL4, RPS6KA1, RPS6KA2, RRAGD, RRM2, RRP36, RSPO2, RSPRY1, RTKN, RUBCNL, RUNDC3B, RUSC1, RXRG, S100A1, S100B, S1PR1, S1PR5, SAMD10, SAMD14, SAMD4A, SAP130, SASH3, SAT1, SATB2, SBK1, SCAP, SCAPER, SCML2, SCN1B, SCN5A, SCN7A, SCN9A, SCPEP1, SCRN1, SCRT2, SCUBE1, SCYL2, SDC3, SDC4, SDR16C5, SDS, SEC31A, SECTM1, SELENOM, SELENOP, SELPLG, SEMA3C, SEMA4D, SEMA4F, SEMA4G, SEMA5B, SEMA6C, SERINC2, SERPINE2, SERTAD2, SEZ6, SF3B3, SFRP2, SFRP5, SH2D4B, SH2D5, SH3BP1, SH3GLB1, SH3RF1, SH3RF3, SHC4, SHF, SHFL, SHISA2, SHISAL2B, SHROOM2, SHTN1, SIDT1, SIPA1L1, SIRT2, SLA, SLAIN2, SLC12A5, SLC1A2, SLC1A3, SLC1A6, SLC20A2, SLC22A31, SLC24A2, SLC24A3, SLC25A18, SLC25A22, SLC25A37, SLC25A45, SLC25A48, SLC26A8, SLC2A5, SLC2A6, SLC2A8, SLC30A3, SLC30A4, SLC32A1, SLC35A2, SLC35F2, SLC35F3, SLC37A1, SLC38A3, SLC39A12, SLC39A14, SLC39A6, SLC44A5, SLC46A3, SLC47A1, SLC48A1, SLC4A5, SLC5A4, SLC60A1, SLC6A1, SLC6A17, SLC6A20, SLC6A7, SLC7A2, SLC7A4, SLC7A6OS, SLC8A3, SLC9A5, SLCO1C1, SLCO5A1, SLIT1, SLIT2, SLIT3, SMAD3, SMAD4, SMARCA1, SMARCE1, SMIM3, SMIM43, SMIM5, SMIM9, SMOC1, SMPD1, SMPD3, SMYD2, SMYD5, SNAI2, SNAP25, SNCB, SNCG, SNPH, SNTA1, SNTG1, SNTG2, SNUPN, SNX1, SNX33, SNX8, SOCS2, SOCS3, SOD2, SORL1, SORT1, SOSTDC1, SOWAHC, SOX1, SOX10, SOX11, SOX12, SOX2, SOX4, SOX5, SOX8, SP8, SPAAR, SPAG6, SPARC, SPARCL1, SPAST, SPATA6, SPI1, SPIN4, SPNS2, SPOCK2, SPOCK3, SPON1, SPON2, SPSB1, SPTSSB, SPX, SQLE, SRARP, SRC, SRGAP1, SRGAP2, SRPRA, SRSF12, SS18L1, SSBP3, SSPN, SST, SSTR1, SSTR3, ST3GAL6, ST6GAL1, ST6GALNAC3, ST6GALNAC5, ST7, ST8SIA2, ST8SIA3, ST8SIA5, STAC, STAM2, STAMBPL1, STAT1, STAT6, STEAP1, STIM1, STK32B, STMN2, STRIP1, STRN4, STUM, STX3, STXBP2, STXBP6, SULF1, SULF2, SULT1E1, SUMF2, SUN2, SUSD1, SUSD4, SUSD5, SV2B, SVEP1, SYBU, SYK, SYN2, SYNE2, SYNGR2, SYNM, SYNPO, SYNPO2, SYT12, SYT17, SYT6, SYT9, SYTL2, SYTL4, TAB3, TAC3, TAF1A, TAF4B, TAGAP, TAL2, TAMALIN, TAPBPL, TAX1BP1, TBC1D15, TBC1D16, TBC1D19, TBC1D9, TBR1, TCEAL3, TCF4, TCF7L2, TCFL5, TCP1, TDRD3, TDRD6, TEC, TEF, TEKT1, TENM3, TESC, TESK2, TESPA1, TEX261, TF, TFE3, TFEB, TFF3, TG, TGFB3, TGFBI, TGFBR3, THBS1, THBS4, THOC5, THRB, THSD4, THSD7B, TIFA, TIGAR, TIMP2, TIMP3, TINAGL1, TIPE3, TIPIN, TKTL1, TLCD3A, TLE3, TLK1, TLN2, TM4SF18, TMBIM1, TMCO4, TMED4, TMEM100, TMEM108, TMEM117, TMEM119, TMEM125, TMEM131L, TMEM132A, TMEM132B, TMEM132C, TMEM132D, TMEM132E, TMEM144, TMEM176A, TMEM176B, TMEM184B, TMEM200A, TMEM201, TMEM215, TMEM229A, TMEM266, TMEM35A, TMEM38A, TMEM74, TMEM74B, TMEM80, TMEM86A, TMEM8B, TMPRSS5, TMSB15A, TMT1A, TMT1B, TNC, TNFAIP1, TNFAIP6, TNFRSF11A, TNFRSF1A, TNFRSF1B, TNFSF4, TNIP1, TNKS2, TNPO1, TNPO3, TOLLIP, TOM1, TOM1L2, TOMM5, TOP2B, TOX, TOX2, TOX3, TP53I11, TPBGL, TPD52L1, TPST2, TRA2B, TRAF4, TREM2, TREML1, TRHDE, TRIM13, TRIM2, TRIM24, TRIM32, TRIM36, TRIM46, TRIM47, TRIM67, TRIP13, TRIQK, TRO, TRPC4, TRPM2, TRPV2, TSHZ3, TSKU, TSPAN15, TSPAN33, TSPYL2, TST, TTC27, TTC39B, TTC5, TTC7B, TTC9, TTK, TTYH2, TUBA1C, TUBA4A, TUBB2B, TUBB3, TUNAR, TWIST1, TXNDC16, TXNRD2, TYROBP, UBE2R2, UBTD2, UGT8, UMAD1, UNC5A, UNC5D, UPF2, USP2, USP22, USP25, USP27X, USP3, USP43, VAMP1, VASH2, VAV3, VCAN, VEPH1, VGF, VIP, VIPR1, VLDLR, VRK1, VSIG4, VSNL1, VSTM4, VSTM5, VTA1, VWC2, VWC2L, VXN, WAC, WASL, WDR33, WDR48, WDR6, WDR76, WEE1, WFIKKN2, WFS1, WIF1, WIPF1, WNK3, WNT10A, WNT10B, WNT4, WNT5A, WNT6, WNT7B, WNT9A, WSCD1, WSCD2, XCL1, XKR7, XPR1, XRCC5, YBX2, YJEFN3, YPEL2, ZBED5, ZBTB10, ZBTB34, ZBTB46, ZBTB7A, ZBTB7B, ZBTB7C, ZCCHC12, ZCCHC24, ZDHHC14, ZDHHC2, ZDHHC22, ZDHHC23, ZEB2, ZFP36L1, ZFP36L2, ZFP69, ZFP69B, ZFP90, ZFPM2, ZFYVE21, ZFYVE28, ZMAT3, ZMPSTE24, ZMYM2, ZNF124, ZNF174, ZNF250, ZNF324, ZNF329, ZNF345, ZNF346, ZNF365, ZNF385A, ZNF385B, ZNF436, ZNF488, ZNF512B, ZNF536, ZNF569, ZNF574, ZNF586, ZNF607, ZNF627, ZNF639, ZNF641, ZNF660, ZNF665, ZNF711, ZNF740, ZNF793, ZNF84, ZRANB1, ZSCAN2, ZSCAN9

Column: Table_1.XLSX-DEGs_in_11_MacaqueBrain_regions-Unnamed_36
Genes (1666): A4GALT, AACS, AANAT, AASDHPPT, ABCA5, ABCA8, ABCB1, ABCB11, ABCD3, ABCG2, ABCG4, ABI3BP, ABLIM1, ABTB3, ACADVL, ACSBG1, ACSL3, ACSL4, ACSL6, ACTA2, ACTL8, ACTN2, ACVR1, ACVR1C, ACYP2, ADAM12, ADAM23, ADAM33, ADAMTS1, ADAMTS15, ADAMTS17, ADAMTS8, ADARB1, ADCY2, ADCY8, ADCYAP1, ADGRE5, ADGRG2, ADGRL3, ADGRL4, ADH7, ADNP, AFAP1L2, AGBL1, AGBL4, AGBL5, AGGF1, AGT, AGTPBP1, AHCYL1, AIFM3, AKAP11, AKAP14, AKAP5, ALCAM, ALDH1A1, ALDH1L1, ALDOC, ALPK1, ALPL, AMIGO2, AMOTL2, ANK1, ANK2, ANKIB1, ANKRD33B, ANKRD34C, ANKRD35, ANKRD45, ANKRD50, ANKS1B, ANO1, ANO3, ANXA11, ANXA6, AOAH, AP1S2, AP3M1, AP3S1, APBB1IP, APEH, APLN, APLP2, APOBEC2, APOE, APOL2, AQP5, ARAF, ARAP1, ARAP2, ARC, AREG, ARHGAP10, ARHGAP28, ARHGAP33, ARHGDIB, ARHGEF2, ARHGEF40, ARID1A, ARID1B, ARL13A, ARL15, ARL4C, ARMH3, ARPC5, ARRDC1, ARVCF, ASIC1, ASIC4, ASPA, ASPHD2, ASXL1, ATAD2B, ATG4D, ATP11C, ATP2B1, ATP6AP2, ATP6V1C1, ATPAF1, ATRX, ATXN1, AUH, AUTS2, AVPI1, B3GLCT, B3GNT5, B4GALT5, B4GAT1, BACH2, BARX2, BBOX1, BCAR3, BCAS1, BCAS4, BCL11B, BCL2L10, BCL2L2, BCL7A, BCL9, BCLAF3, BDNF, BEND3, BHLHE22, BHLHE40, BMAL2, BMPER, BMPR1B, BNIP5, BRD1, BRINP1, BRINP2, BRINP3, BTBD3, BUD23, C11orf87, C17orf107, C1QTNF1, C1R, C1orf115, C2CD2L, C3orf80, C8A, C8B, CA10, CA11, CA12, CA7, CAB39L, CABLES1, CABP7, CACNA1G, CACNA1I, CACNA1S, CACNG6, CADM1, CADPS2, CALB1, CALM3, CALN1, CAMK2A, CAMK2N1, CAMK2N2, CAMSAP1, CAMSAP3, CAMTA1, CANT1, CAP2, CAPRIN1, CARD10, CARD19, CARNS1, CASK, CATSPERG, CAVIN1, CAVIN3, CBLB, CBLN2, CBLN4, CBR3, CBX6, CC2D1A, CCDC112, CCDC136, CCDC149, CCDC158, CCDC69, CCDC71L, CCDC77, CCDC88A, CCK, CCN2, CCNG2, CCNYL1, CCR10, CCSER1, CD19, CD276, CD300E, CD300LB, CD33, CD34, CD46, CD69, CD74, CD9, CDH10, CDH13, CDH18, CDH2, CDH22, CDH7, CDH8, CDH9, CDK18, CDK19, CDK5R2, CDKN1A, CDKN2AIP, CEBPB, CELF1, CELF3, CEMP1, CEP112, CEP131, CEP89, CEP95, CERCAM, CERS6, CFAP20, CFAP221, CFAP299, CFAP410, CGGBP1, CHAMP1, CHD5, CHIC1, CHL1, CHMP2B, CHN1, CHN2, CHP1, CHRM1, CHRM2, CHRM3, CHRM4, CHRNA2, CIC, CISD2, CLDN11, CLEC14A, CLEC2L, CLIC5, CLIP4, CLMN, CLMP, CLSTN1, CMTM3, CNDP1, CNGA2, CNNM1, CNOT12, CNOT2, CNOT4, CNOT6, CNST, CNTN2, CNTN6, CNTNAP1, CNTNAP4, COBL, COG3, COL26A1, COL5A3, COQ8A, CORO2B, CORO6, CPE, CPLX1, CPLX2, CPN2, CPNE2, CPNE3, CPNE4, CPNE5, CPNE6, CPNE7, CPNE9, CPXM2, CRACDL, CREBL2, CREBRF, CRH, CRHBP, CRMP1, CRTAC1, CSF2RB, CSGALNACT1, CSMD3, CSPG5, CSRNP3, CSRP1, CSRP2, CSRP3, CTNNA3, CTPS2, CTSA, CTSC, CTSF, CTSV, CTTNBP2NL, CUL9, CUX2, CXCL14, CXCR4, CXXC4, CYFIP1, CYP19A1, CYP27A1, CYP27C1, CYP2J2, CYRIB, CYSTM1, CYTH4, CYTIP, DAAM1, DAB1, DACT1, DBH, DBN1, DBNDD2, DCDC2C, DCTN4, DCX, DDHD2, DDX1, DEPTOR, DERL1, DGAT2, DGKB, DGKD, DGKG, DGKZ, DHX57, DIAPH1, DIPK1A, DIRAS2, DIRAS3, DKKL1, DLEU7, DLX1, DLX2, DLX6, DNAJB14, DNER, DPEP1, DPF3, DPT, DPY19L3, DPYSL3, DPYSL5, DRAXIN, DSC2, DSG3, DTNA, DUOX1, DUSP3, DUSP4, DUSP7, EBAG9, EBF3, ECE1, EDIL3, EDN1, EEA1, EFCAB8, EFEMP1, EFL1, EFNB2, EFNB3, EFS, EGFR, EGLN3, EGR1, EGR2, EGR3, EGR4, EHBP1, EHD1, EHD3, EIF4E1B, EIF4E3, EIF4EBP2, EIF5A2, ELAVL4, ELF2, ELL2, ELMO1, ELOA, EMCN, EML2, EMX1, ENPP4, ENPP5, ENTHD1, ENTPD3, EOGT, EPAS1, EPB41, EPB41L4A, EPB41L4B, EPC1, EPHA8, EPHB2, EPHX4, ERBB4, ERG, ERMN, ESAM, ESRRG, ETNPPL, ETS2, EXOC7, EXPH5, EZR, F12, F3, FA2H, FABP12, FADS2, FADS3, FAIM2, FAM107B, FAM117B, FAM124A, FAM131A, FAM133A, FAM174A, FAM20A, FAM234A, FAM43A, FAM76B, FAM78A, FAM9A, FAT3, FAT4, FBLIM1, FBLN5, FBLN7, FBN3, FBXL16, FBXL17, FBXL3, FBXO10, FBXO17, FBXO30, FBXO34, FBXO40, FBXW7, FCHSD2, FCRL3, FDFT1, FEZ2, FGD3, FGD4, FGF1, FGF12, FGF14, FGF5, FGF7, FGF9, FHDC1, FIGLA, FLRT2, FLT3, FMNL1, FNBP1L, FNDC7, FNDC9, FOSL2, FOXG1, FOXP1, FOXP4, FOXS1, FRMD3, FRMD4B, FRMPD1, FRMPD4, FRZB, FSCN3, FSTL4, FXYD6, FYN, FZD7, FZR1, G2E3, GAB3, GABRA1, GABRA2, GABRA5, GABRD, GABRR1, GAD1, GAD2, GAL3ST1, GALNT10, GALNT14, GALNT15, GALNT17, GALNT8, GALNT9, GALNTL6, GATA2, GBE1, GCNT2, GCNT4, GDF10, GDF9, GFRA2, GFRA3, GGCT, GHRHR, GIMAP4, GIMAP6, GJC2, GJD2, GLCE, GLRA1, GLUL, GMIP, GNA13, GNAI3, GNAZ, GNB4, GNE, GNG2, GNG4, GNG7, GOLM1, GOT1, GPAT3, GPC1, GPC2, GPC5, GPCPD1, GPD2, GPR139, GPR146, GPR153, GPR158, GPR173, GPR176, GPR22, GPR3, GPR37L1, GPR6, GPR85, GPSM1, GRAMD1A, GREP1, GRIA3, GRIK1, GRIK4, GRIK5, GRIN2A, GRIN2C, GRIN2D, GRIN3A, GRIP2, GRM1, GRM4, GRM7, GRP, GSE1, GTPBP1, GUCA1C, GUCY1B1, H1-2, H3C12, H3C3, HAPLN1, HAPLN3, HAS2, HBB, HBEGF, HCN1, HCN4, HDAC2, HDC, HECW2, HELT, HEPACAM, HEPH, HES7, HEXIM1, HHATL, HIBADH, HLF, HNRNPA0, HNRNPH3, HNRNPLL, HNRNPR, HOMER2, HOOK1, HOXD9, HPCA, HPSE2, HR, HRH2, HS3ST1, HS3ST2, HS6ST3, HSDL1, HSPA12A, HSPB3, HSPB8, HTR1A, HTR2A, HVCN1, IBA57, ICAM5, IER2, IFI16, IFIT1, IFT122, IGDCC3, IGF1, IGFBP4, IGFBPL1, IGFL4, IGFN1, IGIP, IGSF1, IGSF3, IGSF9, IL13RA1, IL13RA2, IL1RAP, IL22, IL34, IL4R, ILF3, ILKAP, INHBA, INKA2, INPP4B, INPP5A, INPP5F, INSM1, INSYN2A, IQSEC2, IRF6, ISL1, ISLR, ISYNA1, ITIH5, ITM2B, ITM2C, ITPKA, ITPKC, ITPR1, IVNS1ABP, JADE2, JADE3, JCAD, JDP2, JHY, JMJD1C, JPT1, JRKL, KANK2, KAT6B, KBTBD6, KCNA1, KCNAB1, KCNAB2, KCNC1, KCNC2, KCNC4, KCND1, KCND2, KCNF1, KCNH5, KCNIP3, KCNIP4, KCNJ11, KCNJ16, KCNJ2, KCNJ3, KCNJ4, KCNJ9, KCNK1, KCNK12, KCNK2, KCNK5, KCNK9, KCNMB2, KCNQ4, KCNS1, KCNS2, KCNS3, KCNV1, KCTD1, KCTD10, KCTD12, KCTD15, KCTD16, KCTD8, KDM1A, KDM5B, KDSR, KHDC3L, KHDRBS1, KIAA0408, KIAA0586, KIDINS220, KIF21B, KIF2A, KLF1, KLF11, KLF3, KLF8, KLF9, KLHDC4, KLHL1, KLHL13, KLHL14, KLHL2, KLHL20, KLHL25, KLHL32, KLHL4, KLHL7, KLHL9, KLRB1, KMT2E, KMT5B, KNDC1, KNSTRN, KRT1, KRT28, KRT71, KYNU, L3MBTL4, LALBA, LAMP5, LANCL1, LANCL2, LANCL3, LATS1, LAX1, LAYN, LCORL, LCP2, LDB3, LDLRAD2, LEUTX, LGALS8, LGI1, LGI2, LGI3, LGI4, LGR6, LHFPL3, LHFPL6, LHX6, LIAS, LIMCH1, LIMS2, LIN7A, LINGO2, LIPH, LMBR1L, LMBRD1, LMO4, LPAR2, LPL, LRFN2, LRFN4, LRP12, LRRC1, LRRC3, LRRC3B, LRRC40, LRRC42, LRRC45, LRRC4C, LRRC75B, LRRC8B, LRRK2, LRRN3, LRRTM1, LRRTM3, LRTM1, LSAMP, LTC4S, LTF, LUC7L, LUZP2, LYPD2, LYPD6B, LZIC, LZTR1, LZTS1, MAF, MAFB, MAG, MAGEB18, MAGEB4, MAGEL2, MAL, MAL2, MAOA, MAOB, MAP1B, MAP2K1, MAP3K5, MAP4, MAP4K5, MAP6, MAP6D1, MAP7, MAP7D2, MAPK13, MAPK4, MAPK7, MAPK8, MAPK9, MASP1, MAST3, MATN1, MATN4, MB21D2, MBOAT1, MBP, MCC, MCMDC2, MCU, MCUB, MCUR1, MDH1, MED17, MEF2C, MEOX1, MET, MEX3A, MFAP2, MFAP3L, MGP, MIA2, MICAL2, MINDY3, MLH3, MLLT3, MLXIPL, MMD, MMP25, MMP3, MMRN2, MOBP, MOCS1, MPP7, MPPED2, MRC1, MRPL24, MRPL49, MRPS22, MRPS25, MS4A7, MTCL3, MTFP1, MTFR1, MTMR3, MTMR4, MTMR6, MTSS1, MTUS1, MTUS2, MVD, MYBPC1, MYC, MYCL, MYCN, MYD88, MYH14, MYH2, MYH4, MYLIP, MYLK, MYO16, MYO5A, MYRIP, N4BP2L1, NAA60, NACC2, NALCN, NALF2, NAPB, NAV3, NCALD, NCAN, NCEH1, NCKAP5, NCOA1, NCOA6, NDFIP2, NDOR1, NDRG3, NEBL, NECAB2, NECTIN1, NECTIN2, NEDD9, NEFH, NEFL, NEO1, NET1, NEUROD6, NEUROG2, NEXN, NFE2L3, NFIB, NFYC, NGEF, NGFR, NHLH1, NHLH2, NHSL1, NIBAN2, NIM1K, NINJ1, NINL, NIPAL3, NKAIN2, NKIRAS2, NKX3-1, NKX6-3, NLK, NOL4L, NPAS2, NPAS4, NPNT, NPR3, NPTXR, NPY, NPY1R, NPY2R, NQO1, NR2F2, NR3C1, NR3C2, NR4A1, NR4A2, NRAP, NRCAM, NREP, NRG1, NRGN, NRIP1, NRN1, NRP2, NRSN1, NRXN3, NT5DC1, NT5E, NTNG1, NTRK2, NTSR1, NUAK1, NUP58, NUP93, NWD2, NXN, NXPH1, OGN, OLFM1, OLFM3, OLFM4, OLIG2, OMG, OPALIN, OPN3, OPRD1, OR1A2, OR2AJ1, OR51G2, OR6C74, ORC2, OSBPL1A, OSTN, OTOF, OTULINL, OXSR1, P2RY1, P3H2, PABPC4, PACS1, PADI2, PAK1, PAK5, PAK6, PALM3, PALMD, PAMR1, PANK2, PANX2, PAPPA2, PAQR3, PARM1, PBRM1, PCDH10, PCDH12, PCDH19, PCDH20, PCDH7, PCP4, PCP4L1, PCSK1, PCSK2, PDE1A, PDE1B, PDE4B, PDE7B, PDGFA, PDGFB, PDHB, PDHX, PDK3, PDP1, PDYN, PDZRN3, PECAM1, PELI1, PELI3, PEPD, PFKP, PGAP4, PGBD4, PGGHG, PGM5, PGP, PHETA1, PHF2, PHF6, PHGR1, PHKB, PHKG1, PHKG2, PHLDB2, PHOSPHO1, PHYHIP, PID1, PIK3R1, PIP4K2C, PIP5K1B, PIR, PITPNA, PITPNM3, PIWIL4, PJA1, PJA2, PKHD1, PKIA, PKN1, PKNOX2, PLA2G5, PLA2G7, PLAAT3, PLCB1, PLCB2, PLCD3, PLCL1, PLCXD2, PLEKHA2, PLEKHB1, PLEKHG2, PLEKHG7, PLEKHH1, PLEKHH2, PLLP, PLP1, PLPPR3, PLS3, PLXDC1, PLXND1, PNCK, PNMA2, PNMT, PNOC, POGK, POP1, POPDC3, POSTN, PPARGC1A, PPDPF, PPFIA4, PPIL2, PPIL4, PPIP5K1, PPIP5K2, PPM1G, PPM1H, PPP1R14C, PPP2CA, PPP2R2C, PPP3CB, PPT1, PRDM10, PRDM11, PREP, PRICKLE1, PRKN, PRLH, PRLR, PRMT1, PROB1, PRODH2, PROK2, PRR18, PRRC1, PRSS12, PRSS51, PRSS57, PSAP, PSMA8, PTAFR, PTBP2, PTCHD1, PTER, PTGDS, PTGER4, PTGS2, PTH2R, PTHLH, PTMA, PTOV1, PTPRB, PTPRD, PTPRT, PTPRZ1, PYCR1, PYGM, PYGO1, R3HDM1, RAB10, RAB11FIP5, RAB17, RAB1A, RAB2B, RAB34, RAB40B, RAD9A, RADIL, RAI14, RALGPS1, RAMP1, RAPGEF4, RARB, RASAL1, RASGEF1A, RASGRF1, RASIP1, RASL12, RASSF5, RBFOX3, RBM15B, RBM24, RBM42, RBM6, RBMX, RCAN2, RDH12, RELB, REPS2, RER1, RERGL, RET, REV3L, RFTN1, RGS18, RGS4, RGS5, RGS8, RGSL1, RHBDL1, RHBDL3, RHEBL1, RHOBTB2, RHPN1, RICTOR, RIMBP2, RIMS2, RIMS3, RIMS4, RIN1, RNF112, RNF144B, RNF19A, RNF212B, RNF38, ROBO1, ROCK2, ROR1, RPH3A, RPP25, RPRM, RRAD, RRP1B, RSBN1, RSBN1L, RSPO2, RSPO3, RSRC1, RTBDN, RTN4, RUBCNL, RUFY3, RUNX1T1, RUNX2, S100B, S1PR5, SACK1F, SAMD5, SAP130, SARM1, SASH3, SATB2, SCAPER, SCG2, SCGB2A1, SCML2, SCN1A, SCN1B, SCN9A, SCRG1, SCRT2, SCUBE3, SDC2, SDC3, SDC4, SDK1, SEC31A, SEC61A1, SECISBP2, SEL1L2, SELENOP, SELPLG, SEMA3C, SEMA4D, SEMA4G, SEMA6A, SEMA7A, SENP7, SERINC2, SERPINB11, SERPINB5, SERPINE2, SERPINF1, SERPINI1, SERTAD2, SERTM1, SESN1, SETD3, SF3B3, SFTPB, SFXN2, SGCG, SH2B2, SH2D4B, SH2D5, SH3BGRL2, SH3BP2, SH3BP4, SH3GL3, SH3GLB1, SH3RF2, SH3RF3, SHFL, SHROOM2, SIAH3, SIRT1, SIT1, SLA, SLAIN2, SLC10A4, SLC12A5, SLC15A3, SLC17A6, SLC1A2, SLC1A6, SLC20A2, SLC24A2, SLC24A3, SLC25A22, SLC25A29, SLC25A3, SLC25A48, SLC27A2, SLC28A2, SLC2A13, SLC2A3, SLC2A5, SLC2A8, SLC30A3, SLC32A1, SLC35E1, SLC35E4, SLC35F2, SLC35F3, SLC35F4, SLC39A12, SLC39A14, SLC39A6, SLC44A5, SLC45A2, SLC46A3, SLC47A1, SLC4A3, SLC4A4, SLC52A2, SLC5A2, SLC60A1, SLC7A2, SLC9A5, SLC9A6, SLC9A9, SLCO1A2, SLCO1C1, SLCO2B1, SLCO5A1, SMAP2, SMARCAD1, SMARCC1, SMARCE1, SMIM13, SMIM43, SMPX, SNAI2, SNAP25, SNCG, SNX10, SNX30, SNX6, SNX7, SOCS5, SOD2, SOWAHC, SOX10, SOX11, SOX12, SOX17, SOX4, SOX5, SPARC, SPARCL1, SPAST, SPATS2, SPATS2L, SPIN1, SPOCK2, SPOCK3, SPON1, SPRED2, SPRED3, SPTBN1, SPTSSB, SREBF2, SRGAP1, SRP72, SRSF8, SSTR1, SSTR3, SSX2IP, ST18, ST3GAL6, ST6GALNAC3, ST7, ST8SIA2, ST8SIA3, ST8SIA4, STAM2, STAMBPL1, STARD13, STAU1, STC1, STC2, STING1, STK32B, STX1A, STX6, SULF1, SULF2, SUMF2, SUSD4, SUSD5, SV2B, SYCP1, SYN2, SYNE2, SYNPO, SYNPO2, SYP, SYT1, SYT12, SYT13, SYT4, SYT6, SYTL1, SYTL2, TAB2, TAB3, TAC1, TACC1, TAF7L, TAFA1, TAFA2, TAFA3, TAGLN3, TAMALIN, TARBP2, TARS3, TAS2R39, TAX1BP1, TBC1D16, TBC1D9, TBR1, TCEAL2, TCERG1L, TCIM, TCP1, TDRD7, TEC, TENM1, TENT5A, TESC, TESK2, TESPA1, TEX10, TF, TGFB3, TGFBR1, TGFBR2, TGFBR3, THAP2, THBS1, THEM5, THRB, THSD4, THSD7B, TIAM1, TIMP2, TINAGL1, TLCD4, TLR5, TM4SF18, TM6SF1, TMBIM1, TMBIM4, TMEFF2, TMEM100, TMEM117, TMEM119, TMEM125, TMEM132C, TMEM144, TMEM164, TMEM184B, TMEM196, TMEM200A, TMEM200B, TMEM200C, TMEM215, TMEM38A, TMEM8B, TMEM98, TMOD1, TMSB15A, TMT1A, TMT1B, TMX3, TNFRSF11A, TNFRSF1B, TNKS2, TNP1, TNPO1, TOGARAM1, TOLLIP, TOM1, TOM1L2, TOP2B, TOR3A, TOX2, TPD52L1, TPI1, TPST1, TRAF4, TRAPPC8, TRDN, TRH, TRHDE, TRIM11, TRIM13, TRIM2, TRIM23, TRIM24, TRIM28, TRIM37, TRIM62, TRIM67, TRIQK, TRMT10A, TRMU, TRPC7, TRPM3, TSGA13, TSKU, TSPAN14, TSPAN15, TSPAN18, TSPAN19, TSPAN2, TSPAN4, TSPAN9, TTBK2, TTC28, TTC39B, TTC7B, TTC9, TUBA1C, TUBA4A, TUBA8, TUBB2B, TULP1, TUNAR, TWIST1, TXNRD3, UBAP2, UBE2R2, UBL7, UFM1, UGT8, UNC13C, UNC5C, UNC80, UQCRB, USHBP1, USP2, USP26, USP29, USP43, USP47, VAMP1, VANGL1, VASH2, VAV3, VCAN, VDR, VGF, VIP, VIT, VMP1, VPS36, VPS37B, VPS37D, VRK3, VSNL1, VSTM2A, VWC2, VXN, WASF3, WASL, WDR1, WDR18, WDR44, WDR48, WDR5, WDR6, WDR86, WFDC12, WFIKKN2, WIF1, WNK3, WNT6, WSCD2, XDH, XPR1, YARS1, YBX2, YBX3, YJEFN3, YPEL2, ZBTB18, ZBTB34, ZBTB4, ZBTB7A, ZBTB7B, ZBTB7C, ZC3H13, ZC3H6, ZCCHC12, ZCCHC24, ZDHHC14, ZDHHC17, ZDHHC2, ZEB2, ZFP2, ZFP64, ZFYVE28, ZMYM2, ZMYND11, ZNF112, ZNF174, ZNF180, ZNF250, ZNF266, ZNF280D, ZNF282, ZNF292, ZNF296, ZNF3, ZNF300, ZNF319, ZNF333, ZNF345, ZNF365, ZNF385A, ZNF385B, ZNF385D, ZNF462, ZNF488, ZNF546, ZNF574, ZNF597, ZNF616, ZNF627, ZNF639, ZNF654, ZNF682, ZNF737, ZNF780B, ZNF836, ZNF84, ZNRF2, ZPBP2, ZSCAN2, ZSCAN31, ZSWIM6
